Source: Rummagene, which extracts columns of genes from supplementary tables. Genes are given as human symbols even where the study used another organism, and not in the table's order.

Genes (7): SOCS6, GPI, CD83, CES1, FOXRED1, TYROBP, KRT8
Column: srep33994.nxml--Gene
Caption: (GPI, KRT8, TYROBP and CES1, p < 0.05) correlated with the abundance of Moraxella (**Table 4**)  qPCR was used to validate genes displaying expression patterns associated with the abundance of genus MoraxellaCD83FOXRED1GPIKRT8SOCS6TYROBPCES1

Paper: PMC5034274
